Paper: PMC9013654 (part 5 of 10)
Source: Rummagene, which extracts columns of genes from supplementary tables. Genes are given as human symbols even where the study used another organism, and not in the table's order.

Column: mmc5.xlsx-19-gene
Caption: Supplementary data 5Datasets of 47 major cell types identified
Genes (1148): A1BG, AAK1, ABLIM1, ACAP1, ACAP2, ADA2, ADAM15, ADAP2, ADD3, ADGRE2, ADGRG1, ADISSP, AGPAT2, AGTRAP, AHNAK, AHR, AIF1, AKNA, AKR1A1, ALDH1A1, ALDH2, ALDH3B1, ALDOA, ALKBH7, ALOX5, ALOX5AP, AMPD2, ANAPC11, ANKRD12, ANKRD13D, ANPEP, ANXA1, ANXA2, ANXA2R, ANXA5, ANXA6, AP1S2, AP2S1, APLP2, APMAP, APOBEC3A, APOBEC3G, APOBR, AQP3, ARAP1, ARAP2, ARF5, ARGLU1, ARHGAP15, ARHGAP25, ARHGAP26, ARHGDIB, ARHGEF1, ARHGEF3, ARHGEF40, ARID4B, ARID5B, ARL4C, ARPC1B, ARPC3, ARPC5, ARPC5L, ARRB2, ASAH1, ASGR1, ASGR2, ATF4, ATF7IP, ATF7IP2, ATG16L2, ATG3, ATM, ATP2A3, ATP2B1, ATP2B4, ATP5F1C, ATP5F1E, ATP5MC2, ATP5MC3, ATP5MF, ATP5MG, ATP5MJ, ATP5PB, ATP5PD, ATP6V0B, ATP6V0C, ATP6V0D1, ATP6V0E2, ATP6V1A, ATP6V1B2, ATP6V1F, ATP8A1, B2M, BACH1, BACH2, BAZ2B, BBX, BCAS2, BCKDK, BCL11B, BCL3, BID, BIN1, BIN2, BIRC3, BLVRA, BLVRB, BNIP3L, BRI3, BRK1, BST1, BST2, BTG1, BTG3, BTN3A1, BTN3A2, BUB3, C12orf57, C12orf75, C19orf38, C1orf162, C1orf21, C5AR1, C9orf72, C9orf78, CALHM6, CALM1, CALM2, CALM3, CALR, CAMK1, CAMK4, CAMKK2, CAPG, CAPNS1, CARD16, CARD19, CARD9, CARS2, CASP1, CAST, CBLB, CCDC88A, CCDC91, CCL3, CCL4, CCL5, CCND2, CCND3, CCNH, CCNY, CCR1, CCR7, CCSER2, CD14, CD163, CD1D, CD2, CD247, CD27, CD28, CD300C, CD300E, CD300LF, CD302, CD320, CD33, CD36, CD3D, CD3E, CD3G, CD4, CD44, CD47, CD5, CD52, CD6, CD68, CD69, CD7, CD74, CD79B, CD86, CD8A, CD8B, CD93, CD96, CDA, CDC25B, CDC42EP3, CDC42SE2, CDK17, CDKN1A, CDKN1B, CEBPA, CEBPB, CEBPD, CEMIP2, CEP78, CFD, CFP, CHCHD10, CHMP4B, CHP1, CHST12, CHST15, CIAO2A, CIMAP1B, CIRBP, CKAP4, CKLF, CLEC12A, CLEC2D, CLEC4A, CLEC4E, CLEC7A, CLIC1, CLIC3, CLK1, CLMN, CLTA, CMC1, CMTM7, CNIH1, CNN2, CNOT6L, CNPY3, CNST, COMMD9, COMT, CORO1C, COTL1, COX4I1, COX5A, COX5B, COX6B1, COX7B, COX8A, CPPED1, CPVL, CREB5, CREG1, CREM, CRTAP, CRY1, CSF1R, CSF2RA, CSF3R, CST3, CST7, CSTA, CSTB, CTDNEP1, CTNNA1, CTSB, CTSD, CTSH, CTSS, CTSW, CTSZ, CUX1, CXCR4, CYBA, CYBB, CYC1, CYFIP1, CYFIP2, CYP1B1, CYP27A1, CYRIA, CYTH1, CYTIP, DAPK1, DAZAP2, DCK, DDIT4, DDX24, DDX5, DDX6, DENND10, DENND2D, DENND6B, DGKA, DHRS4, DICER1, DIP2A, DMXL2, DNAJB1, DNAJB6, DOCK10, DOK3, DPYD, DPYSL2, DSTN, DUSP1, DUSP2, DUSP3, DUSP6, EEF1A1, EEF1B2, EEF1D, EEF1G, EHBP1L1, EIF3K, EIF3M, EIF4A1, EIF4A2, EIF4E2, EIF4EBP1, ELOB, EMILIN2, EML4, ENO1, ENTPD1, ENY2, EPB41, EPC1, ERP29, ESD, ETHE1, ETS1, ETV6, EVI2A, EVI2B, EVI5, EVL, EZR, FAM107B, FAM120A, FBP1, FBXL5, FCER1G, FCGR1A, FCGR2A, FCGR3A, FCGRT, FCMR, FCN1, FCRL6, FES, FGD2, FGFBP2, FGL2, FGR, FHL3, FKBP11, FKBP1A, FLII, FLT3LG, FMNL1, FOLR3, FOS, FOXP1, FPR1, FTH1, FTL, FUCA2, FUOM, G0S2, G3BP2, GAA, GAB2, GABARAP, GALK1, GAPDH, GAS7, GASK1B, GATA3, GBP5, GCA, GCC2, GDI2, GIMAP7, GK5, GLIPR1, GLIPR2, GLRX, GLT1D1, GLUL, GM2A, GNAI2, GNAQ, GNAS, GNB1, GNB2, GNB4, GNG2, GNG5, GNLY, GNS, GPBAR1, GPCPD1, GPRIN3, GPX4, GRAP2, GRB2, GRINA, GRK2, GRK3, GRN, GSTO1, GSTP1, GYPC, GZMA, GZMB, GZMH, GZMK, GZMM, H1-4, H3-3A, HACD4, HADHA, HBEGF, HCK, HEBP1, HEBP2, HERPUD2, HEXB, HHEX, HIF1A, HIGD2A, HIPK3, HK3, HLA-A, HLA-B, HLA-DMA, HLA-DMB, HLA-DPA1, HLA-DQB1, HLA-DRA, HLA-DRB1, HLA-DRB5, HLA-E, HM13, HMGN1, HMGN4, HMOX1, HMOX2, HNMT, HNRNPA0, HNRNPA1, HNRNPA2B1, HNRNPDL, HOPX, HRH2, HSBP1, HSD17B11, HSP90AA1, HSP90AB1, HSPA1A, HSPA5, HSPA8, HSPB1, HSPE1, ID1, ID2, IER3, IFI30, IFI6, IFITM1, IFITM2, IFITM3, IFNGR2, IGSF6, IKZF3, IL13RA1, IL16, IL17RA, IL18, IL2RB, IL2RG, IL32, IL6R, IL7R, IMPA2, IMPDH1, INPP4B, INPPL1, IQGAP1, IRAK3, IRF2BP2, IRF5, ISG20, ITGA4, ITGAM, ITGAX, ITGB2, ITGB7, ITK, ITM2A, JAK1, JAK3, JAML, JUN, JUND, KCNA3, KCNE3, KCNK6, KCTD12, KDELR1, KIAA0930, KIF2A, KLF10, KLF12, KLF2, KLF3, KLF4, KLHDC2, KLRB1, KLRC3, KLRD1, KLRF1, KLRG1, KMT2E, KRR1, KYNU, LACTB, LAIR2, LAMP2, LAMTOR1, LAMTOR2, LAMTOR4, LAPTM5, LAT, LAT2, LBH, LCK, LCP2, LDHB, LDLRAP1, LEF1, LEPROTL1, LGALS1, LGALS2, LGALS3, LGALS9, LILRA1, LILRA2, LILRA5, LILRA6, LILRB1, LILRB2, LILRB3, LILRB4, LIME1, LIMS1, LITAF, LMO2, LRBA, LRMDA, LRP1, LRRC25, LRRFIP1, LRRK2, LST1, LTA4H, LTAP1, LTB, LTBR, LY86, LY9, LY96, LYAR, LYN, LYST, LYZ, MACF1, MACROH2A1, MAFB, MAGED2, MAL, MAN2B1, MANBA, MAP3K1, MAP3K11, MAP3K2, MAP3K20, MAP3K3, MAP3K8, MAP4K1, MAPKAPK3, MAPRE2, MARCHF1, MARCKS, MAT2B, MATK, MBD2, MBOAT7, MCEMP1, MCL1, MCTP2, MED10, MEF2C, MEFV, MEGF9, METTL9, MGAT1, MGAT4A, MGST1, MGST2, MICOS10, MID1IP1, MIDN, MIF, MLLT3, MLLT6, MNDA, MOAP1, MPEG1, MPHOSPH8, MPST, MRFAP1L1, MS4A6A, MS4A7, MSRB1, MT-ATP8, MT-CYB, MT-ND1, MT-ND4, MT-ND4L, MT-ND5, MT2A, MTDH, MTFP1, MTMR11, MYADM, MYL12A, MYL12B, MYO1F, MYO9B, MYOM2, NAAA, NACC2, NADK, NAGA, NAGK, NAIP, NAMPT, NAP1L4, NAPRT, NBPF14, NBPF26, NCF1, NCF2, NCF4, NCOR2, NCR3, NDUFB1, NDUFB5, NDUFS7, NELL2, NFAM1, NFATC2, NFATC3, NICOL1, NINJ1, NKG7, NKIRAS2, NLRC3, NLRP12, NLRP3, NME2, NOP10, NOP53, NOP58, NOSIP, NOTCH2, NPC2, NPM1, NQO2, NR4A1, NR4A2, NRG1, NRROS, NUCB2, NUCKS1, NUCLEOLIN, NUDT16, NUDT3, NUMB, NUP214, OAZ1, OAZ2, OCIAD2, ODF2L, OFD1, OGFR, OGFRL1, OPTN, ORMDL3, OSCAR, OSM, OXA1L, OXNAD1, P2RY13, P2RY8, PADI4, PAK1, PARP8, PARVG, PATL2, PAXX, PBXIP1, PCBP1, PCED1B, PCSK7, PDCD4, PDE3B, PDE4B, PDE4D, PDIA3, PEBP1, PECAM1, PFDN5, PGAM1, PGD, PGLS, PGRMC1, PHF1, PICALM, PID1, PIK3IP1, PIK3R1, PILRA, PIM2, PIM3, PITPNC1, PKM, PLA2G7, PLAAT4, PLAC8, PLAUR, PLBD1, PLCG1, PLD3, PLEC, PLEKHA1, PLEKHB2, PLEKHO1, PLEKHO2, PLIN3, PLP2, PLPPR2, PLSCR1, PLXDC2, PLXNB2, POLE4, POLR2L, POU2F2, PPBP, PPDPF, PPIF, PPM1F, PPM1K, PPP1R15A, PPP1R2, PPP1R9B, PPP2R5C, PPP3CC, PPT1, PRAM1, PRCP, PRDM1, PRDX2, PRDX3, PRELID1, PRF1, PRKACA, PRKACB, PRKCD, PRKCH, PRKCQ, PRMT2, PRMT2IP, PRPS1, PRRC2C, PRSS23, PSAP, PSIP1, PSMA7, PTAFR, PTEN, PTGER4, PTGS1, PTP4A2, PTPN4, PTPN6, PTPN7, PTPRC, PTPRCAP, PTPRE, PTRHD1, PTTG1IP, PYCARD, PYGL, PYHIN1, QKI, QPCT, RAB11FIP1, RAB20, RAB24, RAB29, RAB31, RAB32, RAB34, RAB37, RAB3D, RAB5IF, RAC1, RAC2, RAP1B, RASA2, RASA3, RASAL3, RASGRP1, RASGRP4, RASSF1, RASSF2, RASSF4, RBBP7, RBL2, RBM47, RBP7, RBPJ, RCAN3, RCN2, RELT, RESF1, RETN, RFTN1, RGS1, RGS18, RGS19, RGS2, RHOB, RHOC, RHOF, RHOG, RHOH, RHOQ, RILPL2, RIPOR2, RNASE2, RNASE6, RNASEK, RNF11, RNF125, RNF126, RNF130, RNF135, RNF144B, RNF181, RNF19A, RNH1, RNPEP, ROGDI, RORA, RPL10, RPL13, RPL14, RPL17, RPL21, RPL23, RPL23A, RPL3, RPL30, RPL32, RPL35, RPL36, RPL5, RPS12, RPS15A, RPS18, RPS19, RPS2, RPS21, RPS24, RPS25, RPS27, RPS27A, RPS29, RPS3, RPS3A, RPS4X, RPS5, RPS6, RPS6KA4, RPSA, RSU1, RTN3, RTN4, RUNX3, RXRA, S100A10, S100A11, S100A12, S100A4, S100A6, S100A8, S100A9, S1PR1, S1PR5, SAMD3, SAMHD1, SARAF, SAT1, SAT2, SATB1, SBDS, SCIMP, SCML4, SCPEP1, SDCBP, SEC11A, SELENOM, SEMA4A, SEPTIN1, SEPTIN6, SEPTIN7, SEPTIN9, SERF2, SERP1, SERPINA1, SERPINB1, SERPINB6, SERTAD2, SF1, SFI1, SFXN1, SGK1, SH2B3, SH2D1A, SH2D2A, SH3BGRL3, SH3BP2, SH3YL1, SHTN1, SIGLEC9, SIRPA, SIRPB1, SIRPB2, SKAP1, SKAP2, SKP1, SLA2, SLC11A1, SLC15A3, SLC16A3, SLC25A3, SLC25A37, SLC25A38, SLC25A5, SLC25A6, SLC31A2, SLC38A1, SLC43A2, SLC44A2, SLC71A2, SLC7A7, SLC8A1, SLCO3A1, SLFN5, SLIRP, SMAP2, SMARCD3, SMCO4, SNRPD2, SNRPN, SNX10, SNX27, SNX3, SOD1, SORT1, SOX4, SP140, SPCS2, SPG21, SPI1, SPOCK2, SPON2, SPTAN1, SPTBN1, SPTLC2, SQOR, SRGN, SRSF10, SRSF7, SRSF8, SSR3, STAB1, STAC3, STAT4, STK17A, STK4, STMN1, STMP1, STOM, STX10, STX11, STXBP2, SULF2, SULT1A1, SUPT4H1, SVIP, SYK, SYNE1, SYNE2, SYNGR2, SYTL1, SYTL3, TAF7, TALDO1, TBC1D10C, TBXAS1, TC2N, TCF7, TCIRG1, TECR, TENT5C, TERF2IP, TESC, TESPA1, TET2, TFDP2, TFEC, TGFBI, TGFBR3, THEM4, THEMIS, THEMIS2, TIMM13, TIMM8B, TIMP1, TIMP2, TKT, TLE3, TLE5, TLR2, TLR4, TMBIM4, TMC6, TMC8, TMEM109, TMEM14C, TMEM167A, TMEM170B, TMEM176A, TMEM176B, TMEM205, TMEM219, TMEM243, TMSB10, TMT1A, TNFAIP2, TNFAIP3, TNFAIP8, TNFRSF1B, TNFSF10, TNFSF13, TNFSF13B, TNIK, TNRC6C, TOM1, TOMM7, TPD52, TPI1, TPP1, TPST2, TRABD2A, TRAF3IP3, TRAPPC5, TRAT1, TREM1, TRIM8, TRIOBP, TRMT1, TSC22D3, TSEN34, TSEN54, TSPAN4, TSPO, TSPYL2, TSR2, TSTD1, TTC38, TTC7A, TTYH3, TUBA4A, TUT4, TWF2, TXK, TXNDC17, TXNIP, TYMP, TYROBP, UBB, UBC, UBE2D1, UBE2R2, UBXN11, UNC93B1, UQCR11, UQCRC1, UQCRH, UQCRQ, USP11, USP3, USP36, VAMP2, VAMP3, VAMP8, VASP, VCAN, VIM, VMA21, VMP1, VOPP1, VSIR, WARS1, WDR1, WDR83OS, WIPF1, XRN2, YBX3, YWHAE, YWHAQ, YWHAZ, ZAP70, ZBED11, ZBP1, ZBTB1, ZBTB25, ZBTB38, ZC3HAV1, ZDHHC1, ZDHHC7, ZEB2, ZFAND5, ZFHX3, ZFP36L1, ZFP36L2, ZNF106, ZNF107, ZNF22, ZNF331, ZNF385A, ZNF467, ZYX

Column: mmc5.xlsx-20-gene
Caption: Supplementary data 5Datasets of 47 major cell types identified
Genes (506): ABCB1, ACTB, ACTG1, ACTN1, ACTR2, ACTR3, ADA2, ADGRG1, AGTRAP, AIF1, ALDH2, ALDOA, ALOX5, ALOX5AP, ANP32A, ANXA2, AOAH, AP1S2, AP2S1, APLP2, APP, AQP3, ARHGAP9, ARID5B, ARL4A, ARL4C, ARL6IP5, ARPC1B, ARPC2, ARPC3, ARPC5, ARRB2, ASAH1, ATF7IP2, ATG2A, ATP5MJ, ATP6V0B, ATP6V0D1, ATP6V0E1, B4GALT1, BACH1, BCL2A1, BHLHE40, BID, BLOC1S1, BLVRB, BNIP3L, BTG1, BTG2, C19orf38, C1orf162, C1orf21, C5AR1, CALHM6, CALM2, CALM3, CAMK4, CAP1, CAPG, CAPZA2, CARD16, CCDC107, CCL3, CCNH, CCR6, CCR7, CD14, CD28, CD300A, CD302, CD36, CD37, CD3D, CD3E, CD4, CD63, CD68, CD69, CD74, CD79B, CD8A, CD96, CDKN2D, CEBPB, CEP78, CERK, CFD, CFP, CIMAP1B, CITED2, CLEC12A, CLEC7A, CLIC1, CLIC3, CMTM7, CNPY3, COLQ, COTL1, COX8A, CPPED1, CPVL, CREM, CRIP1, CRTAP, CSF3R, CSK, CSRNP1, CST3, CSTA, CSTB, CTSB, CTSD, CTSS, CTSZ, CX3CR1, CXCR4, CXCR6, CYB561, CYBA, CYBB, CYCS, CYTH3, DDIT4, DNAJA1, DNAJB1, DOCK8, DOK2, DPP4, DUSP1, DUSP16, DUSP2, DUSP6, DYNLL1, EEF1A1, EFHD2, EIF1, EMB, EML4, EMP3, ERN1, EVI2B, FAM177A1, FCER1G, FCGR3A, FCGRT, FCN1, FCRL6, FGFBP2, FGL2, FGR, FKBP11, FKBP1A, FLT3LG, FOS, FOSB, FOSL2, FOXP1, FPR1, FTH1, FTL, FYB1, FYN, G3BP2, GABARAP, GADD45B, GAPDH, GATA3, GBP5, GCA, GDI2, GIMAP4, GIMAP7, GLIPR1, GLIPR2, GLUL, GNAI2, GNG5, GNLY, GPR171, GPR65, GPRIN3, GPX4, GRB2, GRINA, GRN, GSTO1, GSTP1, GTF3C1, GZMA, GZMB, GZMH, GZMK, H2AC19, H3-3A, H3-3B, H4C3, HACD4, HCK, HIF1A, HLA-DMA, HLA-DMB, HLA-DPA1, HLA-DPB1, HLA-DQA1, HLA-DQB1, HLA-DRA, HLA-DRB1, HLA-DRB5, HMGN2, HNRNPUL1, HPGD, HSBP1, HSP90AA1, HSP90AB1, HSPA5, HVCN1, ID2, IER2, IFI30, IFITM2, IFITM3, IFNGR1, IFNGR2, IGFBP7, IGSF6, IL18RAP, IL23R, IL32, IL6ST, IL7R, ILK, IQGAP1, IRF8, ITGA4, ITGAM, ITGAX, ITGB1, ITGB2, JAZF1, JPT1, JUN, JUNB, KDSR, KLRB1, KLRC3, KLRD1, KLRF1, KLRG1, LAIR2, LAMTOR1, LAMTOR4, LAT2, LEF1, LGALS1, LGALS2, LGALS3, LGALS9, LILRA5, LILRB1, LILRB2, LIMD2, LIMS1, LSP1, LTA4H, LTB, LTK, LY86, LYAR, LYN, LYST, LYZ, MACROH2A1, MAF, MAFB, MAFF, MAL, MAP3K1, MARCHF1, MARCKSL1, MBP, ME1, MEF2C, MFSD1, MGAT4A, MNDA, MPEG1, MPP1, MS4A6A, MS4A7, MT-CYB, MT-ND1, MT-ND3, MT-ND4L, MTFP1, MTPN, MTSS1, MYL6, MYOM2, NAIP, NAMPT, NCF1, NCF2, NCF4, NCOA4, NCOA7, NCR3, NDUFA12, NFKBIA, NHERF1, NKG7, NOP10, NPC2, NR4A1, NR4A2, NRGN, NRROS, NSG1, OAZ1, ODF2L, P2RY8, PARP8, PBX4, PBXIP1, PCBP1, PDCD4, PDE4B, PDE4D, PECAM1, PELI1, PER1, PERP, PFN1, PGD, PGLS, PHACTR2, PHF1, PIK3R1, PILRA, PKM, PLAUR, PLBD1, PLEK, PLP2, PMAIP1, POU2F2, PPBP, PPIF, PPP1R15A, PPP2R5C, PPT1, PRDM1, PRDX3, PRELID1, PRKCB, PRNP, PRR13, PRSS23, PSAP, PTCH2, PTGER4, PTP4A2, PTPN18, PTPN6, PTPRE, PYCARD, RAB11A, RAB31, RAB37, RAB5IF, RAC1, RAP1B, RASGRP2, RASSF4, RBMS1, RBX1, RCSD1, RGS10, RHOA, RHOB, RILPL2, RIN3, RIOK3, RNASEK, RNASET2, RNF125, RNF130, RORA, RPL10, RPL13, RPL17, RPL28, RPL3, RPLP0, RPS12, RPSA, RTN4, RUNX2, S100A10, S100A11, S100A12, S100A8, S100A9, SAMHD1, SAT1, SATB1, SCART1, SCPEP1, SDCBP, SEC11A, SELENOK, SELL, SERF2, SERINC5, SERPINA1, SERPINB1, SESN3, SGK1, SH2D2A, SH3BGRL, SH3BGRL3, SH3BP2, SKIL, SLAMF1, SLC11A1, SLC2A3, SLC4A10, SLC7A5, SLC7A7, SNAP23, SNX2, SNX3, SOCS3, SOD2, SP110, SPI1, SPINT2, SPOCK2, SPON2, SRSF7, STX11, STX7, STXBP2, SULT1A1, SURF4, SYK, SYNE2, SYNGR2, SYTL2, TAGLN2, TALDO1, TBXAS1, TC2N, TENT5C, TESC, TGFBI, THEMIS2, TIMP1, TIPARP, TKT, TLE1, TMBIM4, TMEM107, TMEM176B, TMIGD2, TMSB10, TMSB4X, TNF, TNFAIP2, TNFAIP3, TNFRSF1B, TNFRSF25, TNFSF13B, TOB1, TPI1, TPM4, TPP1, TPST2, TRAPPC1, TSC22D3, TSPAN14, TSPAN15, TSPO, TSPYL2, TTC38, TTC39C, TXNIP, TYMP, TYROBP, UCP2, USP36, VAMP8, VASP, VCAN, VCL, VIM, WARS1, WDR1, WDR74, XBP1, ZBTB16, ZC3H12A, ZEB2, ZFP36, ZFP36L2, ZNF331, ZYX

Column: mmc5.xlsx-21-gene
Caption: Supplementary data 5Datasets of 47 major cell types identified
Genes (340): ACTN1, ADGRG1, AHNAK, AIF1, ALDH2, ALOX5, ANXA1, ANXA6, AOAH, AP1S2, APLP2, APOBEC3G, APP, AQP3, ARL5A, ARL6IP5, ARPC5L, ASAH1, ATP2B4, B2M, BACH1, BACH2, BCL2A1, BLVRB, BNIP3L, BTG2, C12orf75, C19orf38, C1orf162, C1orf21, C5AR1, CALHM6, CALM1, CALR, CAPG, CAPN2, CCDC107, CCL3, CCL5, CCR7, CD14, CD2, CD27, CD302, CD320, CD36, CD3D, CD3E, CD3G, CD4, CD40LG, CD5, CD52, CD55, CD6, CD68, CD7, CD74, CD79B, CD83, CD8B, CD99, CDC25B, CDK2AP2, CDKN1A, CEBPD, CFD, CFL1, CFP, CHST12, CIMAP1B, CLEC12A, CLEC2B, CLEC2D, CLEC7A, CMC1, COTL1, CPPED1, CPVL, CRIP1, CSF3R, CST3, CST7, CSTA, CTSA, CTSC, CTSH, CTSS, CX3CR1, CYBB, DNAJB1, DNAJC1, DSTN, DUSP1, DUSP6, EFHD2, EMB, EVI2B, FBXW5, FCER1G, FCGR3A, FCGRT, FCMR, FCN1, FCRL6, FGFBP2, FGL2, FGR, FKBP1A, FLNA, FOS, FOXP1, FPR1, FTH1, FTL, GABARAP, GATA3, GBP5, GCA, GIMAP7, GNLY, GPX4, GRINA, GRN, GSTO1, GUK1, GZMA, GZMB, GZMH, GZMM, H2AC6, H3-3A, HCK, HCST, HIF1A, HLA-A, HLA-B, HLA-C, HLA-DMA, HLA-DMB, HLA-DPA1, HLA-DPB1, HLA-DQB1, HLA-DRA, HOPX, HSH2D, HSP90AA1, HSPA1A, HVCN1, IER3, IFI30, IFITM1, IFITM3, IFNGR2, IGFBP7, IGSF6, IL10RA, IL2RG, IL32, IL6ST, IL7R, IRF8, ITGA4, ITGAL, ITGAX, ITGB1, ITGB7, ITM2A, JAML, JUNB, KLF3, KLRD1, KLRF1, KLRG1, KRTCAP2, LAIR2, LAMTOR1, LAT2, LCK, LDHB, LEF1, LGALS1, LGALS2, LGALS3, LGALS9, LILRA5, LILRB2, LIMD2, LIME1, LIMS1, LITAF, LST1, LTA4H, LTB, LY6E, LY86, LYAR, LYN, LYST, LYZ, MAFB, MAL, MARCHF1, MATK, MAX, MCL1, MEF2C, MFSD1, MNDA, MPEG1, MPP1, MRPL10, MS4A6A, MS4A7, MYL12A, MYL12B, MYO1G, NAMPT, NAP1L1, NCF1, NCF2, NCOA4, NCOR2, NELL2, NFATC2, NFKBIA, NFKBIZ, NHERF1, NINJ1, NKG7, NOSIP, NPC2, NR4A1, NRGN, NSG1, OAZ1, OPTN, P2RY8, PABPC1, PARP8, PAXX, PECAM1, PFN1, PGD, PILRA, PIM3, PKM, PLAAT4, PLAUR, PLBD1, PLP2, POU2F2, PPBP, PPIF, PPP1CA, PPP1R15A, PPP2R5C, PPP3CC, PPT1, PRF1, PRSS23, PSAP, PTPN6, PTPRCAP, PTPRE, PYCARD, RAB29, RAB31, RASSF1, RCAN3, RGS10, RGS2, RHOB, RIN3, RNASET2, RNF130, RORA, RPS13, RUNX3, S100A10, S100A11, S100A12, S100A4, S100A8, S100A9, S1PR1, SAMD3, SAMHD1, SAT1, SATB1, SCPEP1, SDCBP, SELL, SERP1, SERPINA1, SERPINB1, SGK1, SH3BGRL3, SIT1, SKAP1, SLAMF1, SLC11A1, SLC7A7, SNAP23, SOD2, SPI1, SPINT2, SPN, SPOCK2, STX11, STXBP2, SYK, SYNE1, SYNE2, TALDO1, TBX21, TBXAS1, TC2N, TCF7, TGFBI, TGFBR3, THEMIS, TIMP1, TKT, TMEM176B, TNFAIP2, TNFSF13B, TXK, TYMP, TYROBP, UBC, VAMP2, VCAN, VSIR, WARS1, YWHAQ, ZBTB38, ZFP36, ZFP36L1, ZNF683

Column: mmc5.xlsx-22-gene
Caption: Supplementary data 5Datasets of 47 major cell types identified
Genes (199): AAK1, ABRACL, ADGRG1, ANXA2, APLP2, APOBEC3A, ARL4C, ASAH1, B2M, BCLAF1, BHLHE40, BTG1, BTG2, C12orf75, CALM1, CAPG, CCL3, CCL3L1, CCL5, CD14, CD2, CD247, CD27, CD302, CD3D, CD3E, CD3G, CD52, CD68, CD7, CD74, CD8A, CD8B, CD99, CDK2AP2, CDKN1A, CIMAP1B, CLEC7A, CLIC3, CLU, CMC1, COX8A, CREG1, CSRNP1, CST3, CST7, CTSB, CTSH, CTSS, CTSW, CYBB, DDX21, DDX5, DNAJB1, DUSP1, EFHD2, EVI2B, F13A1, FCGRT, FCN1, FCRL6, FGFBP2, FGL2, FTL, FYN, G0S2, GADD45B, GBP5, GDI2, GIMAP7, GLIPR1, GNG11, GNLY, GZMA, GZMB, GZMH, GZMM, H1-4, HCST, HIF1A, HLA-DMA, HLA-DMB, HLA-DRA, HLA-DRB1, HOPX, HSP90B1, HSPA1A, HSPA5, IER2, IER3, IFI6, IFITM1, IFITM2, IFNGR2, IL1B, IL2RB, IL2RG, IL32, IRF8, ISG15, JCHAIN, JUN, JUNB, KLF10, KLRB1, KLRC3, KLRD1, KLRF1, KLRG1, LAIR2, LCK, LGALS9, LILRA5, LITAF, LTA4H, LY86, LYAR, LYZ, MAFB, MAML2, MBP, MEF2A, MGAT1, MIF, MS4A1, MS4A6A, MT-CYB, MT-ND2, MT-ND6, MXD1, NCF1, NCF2, NFKBIA, NFKBIZ, NINJ1, NKG7, PAXX, PECAM1, PKM, PLAAT4, PLBD1, PMAIP1, PPP1R15A, PRF1, PRSS23, PSAP, PTPN4, PTPRCAP, PTPRE, RAC1, REL, RGS2, RHOB, RPL13A, RPLP2, RPS10, RPS2, RPS20, RPS26, RTN3, RUNX3, S100A12, S100A9, S1PR5, SAT1, SERPINA1, SH2D2A, SLC11A1, SLC2A3, SPOCK2, SPON2, SQSTM1, SUN2, SYNE1, SYNE2, TBXAS1, TGFBI, TKT, TMA7, TMX4, TNFAIP2, TOMM7, TSPO, TTC38, TXNIP, TYMP, UBB, UBE2J1, USP15, VAMP2, VCAN, VIM, VSIR, ZAP70, ZFAND5, ZFP36, ZFP36L1, ZFP36L2, ZYX

Column: mmc5.xlsx-23-gene
Caption: Supplementary data 5Datasets of 47 major cell types identified
Genes (343): ABCC3, ABI3, ABLIM1, ACRBP, ACTN1, ACTN4, ADGRG1, AGTRAP, AHNAK, AIF1, AKAP19, ALOX5AP, ANXA1, ANXA2, ANXA5, AOAH, APLP2, APMAP, APOBEC3G, APP, AQP3, ARHGAP18, ARL4C, ARPC2, ARPC3, ARPC5L, ARRB2, ATP6V0B, BCL2A1, BEX3, BHLHE40, C12orf75, C19orf33, C1orf21, C5AR1, CA2, CALM3, CALR, CAMK4, CARD16, CAST, CAVIN2, CCL3, CCL4, CCR7, CD14, CD247, CD27, CD300A, CD302, CD53, CD63, CD74, CD79B, CD83, CD8A, CD9, CDC42EP3, CDK2AP2, CFD, CFL1, CHST12, CLDN5, CLEC1B, CLEC7A, CLIC1, CLIC3, CLU, CMC1, CMTM5, CNST, COTL1, CPVL, CRIP1, CSF3R, CST7, CSTA, CTSA, CTSC, CTSH, CTSS, CTSW, CX3CR1, CYBA, CYBB, CYRIB, DAPP1, DBI, DHRS7, DMTN, DUSP1, DUSP6, EFHD2, EIF2AK1, EMP3, ENKUR, ESAM, F13A1, FCER1G, FCGR3A, FCN1, FCRL6, FERMT3, FGFBP2, FGL2, FGR, FHL1, FOS, FOSL2, FPR1, FTL, GABARAP, GCA, GLIPR2, GMPR, GNAI2, GNB2, GNG11, GNG2, GNLY, GP9, GRAP2, GRN, GSTP1, GUCY1B1, GZMA, GZMB, GZMH, GZMM, H2AC6, H2BC11, H3C10, HCK, HCST, HERPUD1, HLA-DMA, HLA-DMB, HLA-DPA1, HLA-DPB1, HLA-DQA1, HLA-DQB1, HLA-DRA, HLA-DRB1, HLA-DRB5, HOPX, HSH2D, HSPA5, ID2, IER2, IER3, IFI30, IFITM2, IFITM3, IGFBP7, IL2RB, IL6ST, IL7R, ILK, IQGAP1, IRF1, IRF8, ITGA2B, ITGAL, ITGB2, ITGB3, KIF2A, KLF6, KLRB1, KLRC3, KLRD1, KLRF1, LAIR2, LAT2, LCP1, LDHB, LDLRAP1, LEF1, LEPROTL1, LGALS1, LGALS3, LILRA5, LILRB2, LIMS1, LITAF, LMNA, LSP1, LST1, LTB, LY6E, LY86, LYN, LYST, LYZ, MAFB, MAL, MAP3K7CL, MAP3K8, MARCHF2, MATK, MAX, MFSD1, MGLL, MIDN, MLH3, MMD, MNDA, MPEG1, MPIG6B, MPP1, MS4A6A, MS4A7, MT-ND2, MTPN, MYL9, MYLK, MYO1F, MYO1G, NAMPT, NAP1L1, NCF1, NCF2, NCOA4, NELL2, NFKBIA, NHERF1, NKG7, NOSIP, NPC2, NR4A1, NRGN, NT5C3A, OST4, OXNAD1, PARVB, PAXX, PDLIM1, PF4, PF4V1, PFN1, PGRMC1, PIK3IP1, PILRA, PLA2G12A, POMP, PPBP, PPIB, PPP1CA, PPP1R18, PRDX6, PRELID1, PRF1, PRKAR2B, PRSS23, PSAP, PSMB9, PSME2, PTGS1, PTPN18, PTPRE, PYCARD, RAB11A, RAB27B, RAB5IF, RASSF1, RCAN3, REEP5, RGS10, RGS18, RGS2, RHOG, RIPOR2, RNF11, RNF130, RPL32, RPS12, RPS25, RPS3A, RSU1, RUFY1, RUNX3, S100A10, S100A11, S100A12, S100A4, S100A6, S100A8, S100A9, S1PR5, SARAF, SASH3, SAT1, SATB1, SEC61B, SERINC5, SERPINA1, SH3BGRL2, SLC40A1, SMIM3, SNAP23, SNCA, SPARC, SPI1, SPN, SPON2, SRGN, SUB1, SVIP, SYK, SYNE1, SYNGR1, SYNGR2, TAGLN2, TCF7, TESPA1, THBS1, TKT, TLN1, TMEM123, TMEM140, TMEM176B, TMEM40, TNFRSF1B, TPI1, TPM1, TPM4, TREML1, TRIM58, TSC22D1, TSPO, TTC38, TUBA1C, TUBA4A, TUBA8, TUBB1, TYMP, TYROBP, VCAN, VCL, WARS1, WBP2, YWHAH, ZEB2, ZFP36

Column: mmc5.xlsx-24-gene
Caption: Supplementary data 5Datasets of 47 major cell types identified
Genes (177): ABLIM1, ACAP1, ANXA2, ANXA5, AP1S2, ARF4, ATP5F1B, BACH1, BHLHE40, BNIP2, C12orf57, C5AR1, CALM2, CAMK4, CASP1, CAST, CCL3L1, CCL4, CCND3, CCR7, CD247, CD302, CD3D, CD55, CD7, CD74, CD83, CD8B, CDC42EP3, CIMAP1B, CMTM6, COMMD6, COTL1, CPVL, CRIP1, CTSS, DNAJB1, DUSP1, DUSP6, EEF1B2, EMB, EVI2B, FCER1G, FCGRT, FCMR, FCN1, FGL2, FGR, FLT3LG, FOXP1, G0S2, GDI2, GK5, GLIPR1, GLUL, GNG2, GRN, GZMH, H4C3, HCK, HLA-DMA, HLA-DPA1, HLA-DPB1, HLA-DQA1, HLA-DQB1, HLA-DRA, HLA-DRB1, HLA-DRB5, HSP90B1, HSPA1A, IFNGR2, IK, IL1B, IL7R, INSIG1, IRF1, JCHAIN, LAIR2, LCP1, LDHB, LEF1, LEPROTL1, LGALS1, LTB, LYZ, MAL, MBD4, MPEG1, MSN, MT-ATP8, MT-CO1, MT-ND2, MYADM, MYD88, NOSIP, NPC2, NR4A1, OXNAD1, PLEK, PRMT2, PRSS23, PSAP, PTPN6, PTPRE, RAC1, RAP1B, RGS18, RGS2, RIOK3, RPL11, RPL12, RPL13, RPL13A, RPL14, RPL18, RPL21, RPL22, RPL3, RPL30, RPL32, RPL34, RPL36A, RPL37, RPL37A, RPL38, RPL41, RPL7, RPL9, RPLP2, RPS12, RPS13, RPS14, RPS15A, RPS2, RPS20, RPS21, RPS26, RPS27, RPS27A, RPS28, RPS29, RPS3, RPS3A, RPS4X, RPS8, S100A12, S100A8, S100A9, SAMD3, SAMSN1, SAT1, SATB1, SERPINA1, SGK1, SLC7A7, SNRPN, SOD2, SSR3, SYNCRIP, TAGLN2, TCF7, TM9SF2, TMEM176B, TNFAIP2, TRAM1, TUBA1A, TUBA1B, TYMP, UBE2J1, UQCRQ, VCAN, VIM, VPS13C, YBX1, ZEB2, ZFP36, ZFP36L2

Column: mmc5.xlsx-25-gene
Caption: Supplementary data 5Datasets of 47 major cell types identified
Genes (481): ACTN1, ADGRG1, AIF1, AKAP13, ALDH2, ALOX5, ANXA5, ANXA6, AOAH, AP1S2, APMAP, APOBEC3G, APOL6, APP, AQP3, ARHGAP9, ARIH2, ARL4C, ARPC1B, ARPC2, ASAH1, ATM, B2M, BCL2A1, BCLAF1, BID, BIRC3, BRD2, BSG, BTN3A2, C11orf21, C12orf75, C19orf38, C1orf21, C5AR1, CALHM6, CALM1, CAMK4, CAPG, CAST, CBLB, CCDC88C, CCL4, CCL5, CCND2, CCNH, CCR7, CD14, CD164, CD247, CD27, CD28, CD302, CD36, CD3D, CD3G, CD4, CD44, CD5, CD53, CD68, CD7, CD74, CD79B, CD82, CD83, CD8A, CD8B, CD99, CDC42SE1, CDK2AP2, CDKN1A, CEP78, CFD, CFLAR, CFP, CHCHD10, CIMAP1B, CISD3, CLEC12A, CLEC2B, CLEC7A, CLIC3, CMC1, CMTM7, CNIH1, CNN2, CNOT6L, CORO1B, COTL1, CPPED1, CPVL, CRTAP, CSF3R, CSNK1D, CST3, CST7, CSTA, CTSA, CTSB, CTSH, CTSS, CTSW, CYBA, CYBB, CYFIP2, CYTH1, DBI, DDIT4, DDX24, DDX5, DDX6, DGKA, DHRS7, DNAJB1, DNAJB14, DNAJB6, DUSP1, DUSP2, DUSP6, DYNLT1, EEF1A1, EEF1B2, EEF1G, EEF2, EFHD2, EIF2S3, EIF3E, EIF3H, EIF3L, ERCC5, ETS1, EVI2B, F2R, FAM111A, FCER1G, FCGR3A, FCGRT, FCN1, FCRL6, FGFBP2, FGL2, FKBP1A, FLNA, FLT3LG, FOS, FOXP1, FPR1, FTH1, FTL, FYN, GABARAP, GCA, GK5, GLIPR2, GNG2, GNLY, GNPTAB, GOLGA4, GPR183, GPX4, GRN, GUK1, GZMA, GZMB, GZMH, GZMM, H1-4, H2AC6, H3-3A, HCK, HCST, HELZ, HEXA, HIF1A, HLA-C, HLA-DMA, HLA-DMB, HLA-DPA1, HLA-DPB1, HLA-DQA1, HLA-DQB1, HLA-DRA, HLA-DRB1, HLA-DRB5, HLA-E, HOPX, HSPA1A, IER3, IFI30, IFITM1, IFITM2, IFITM3, IFNGR2, IGSF6, IKZF3, IL2RB, IL7R, INPP4B, ISG20L2, ITCH, ITGB2, JAML, JUNB, KAT6B, KIR3DL1, KLRB1, KLRC1, KLRC3, KLRD1, KLRF1, KMT2E, LCP1, LDHB, LEF1, LGALS2, LGALS3, LGALS9, LILRA5, LILRB2, LIMS1, LITAF, LNPEP, LST1, LTA4H, LTB, LY86, LYZ, MACF1, MAFB, MAL, MAP3K8, MARCHF1, MATK, MAX, MCTP2, MCUB, MED15, MEF2C, MFSD1, MNDA, MPEG1, MPP1, MRPL10, MS4A6A, MS4A7, MT-ND1, MT-ND6, MYADM, MYL12A, MYO1G, MYOM2, NAMPT, NAP1L1, NCF1, NCF2, NCF4, NCOA4, NCR1, NCR3, NDUFB2, NDUFB7, NELL2, NFKBIZ, NINJ1, NIPBL, NKG7, NOSIP, NPC2, NPM1, NR4A1, NRGN, OAZ1, OGT, OSTF1, PABPC1, PARP8, PCM1, PDIA3, PECAM1, PFN1, PGD, PGRMC1, PIK3IP1, PILRA, PIM3, PITPNC1, PKM, PLAAT4, PLAC8, PLAUR, PLBD1, PLEKHF1, PLK3, PLP2, POLR2A, POU2F2, PPBP, PPP1R18, PPP3CC, PPT1, PRDX3, PRF1, PRKACB, PRMT2, PRP4K, PRPF38B, PRRC2A, PRRC2B, PRSS23, PSAP, PSME1, PTGDS, PTGER2, PTPRC, PTPRCAP, PYCARD, PYHIN1, R3HDM4, RAB29, RAB31, RAB5IF, RAB9A, RAC2, RACK1, RALY, RASSF5, RBM39, RBM8A, RCAN3, REL, RGCC, RGS10, RGS2, RHOB, RIN3, RNASET2, RNF115, RNF125, RNF130, RNF166, RNF213, RNF7, RORA, RPL10A, RPL11, RPL12, RPL13, RPL13A, RPL18, RPL18A, RPL22, RPL23, RPL27A, RPL28, RPL29, RPL32, RPL34, RPL35A, RPL36, RPL36A, RPL37, RPL38, RPL39, RPL4, RPL7, RPL8, RPL9, RPLP0, RPLP1, RPS11, RPS12, RPS13, RPS16, RPS18, RPS19BP1, RPS2, RPS20, RPS23, RPS25, RPS4X, RPS5, RPS6, RPS6KA1, RPS8, RPS9, RPSA, RSRP1, S100A10, S100A11, S100A12, S100A6, S100A8, S100A9, S1PR5, SAMD3, SASH3, SAT1, SCP2, SDF4, SELL, SERP1, SERPINA1, SGK1, SH2D1B, SH2D2A, SIGIRR, SIPA1, SLA2, SLC11A1, SLC38A1, SLC7A7, SOCS3, SOD2, SORL1, SPCS2, SPI1, SPINT2, SPN, SPON2, SPSB3, SRPK2, STK10, STK17A, STX11, STXBP2, SULT1A1, SUN2, SYAP1, SYNE1, SYNE2, SYNGR1, SYNGR2, SYPL1, SYTL1, SYTL2, SYTL3, TAGLN2, TALDO1, TAP1, TBX21, TCF25, TCF7, TERF1, TES, TGFBI, TGFBR3, TIMP1, TKT, TMED9, TMEM123, TMEM14C, TMEM176B, TMX4, TNFAIP2, TNFSF13B, TPM4, TPT1, TRAT1, TSPO, TTC38, TUBA1A, TUBA1B, TUBA1C, TUBA4A, TXK, TYMP, TYROBP, UBB, UBE2F, UCHL5, UHMK1, VCAN, VIM, VSIR, WARS1, ZBTB1, ZBTB44, ZEB2, ZFP36, ZFP36L1
